Paper: PMC9343867
Source: Rummagene, which extracts columns of genes from supplementary tables. Genes are given as human symbols even where the study used another organism, and not in the table's order.

Column: fmicb-13-946296.nxml--Gene
Caption: summarized known examples of LTRs that function as alternative promoters for human oncogenes in **Table 2**  Onco-exaptation of LTR-derived oncogenes expression in cancersIRF5ALKCSF1RSLCO1B3/OATP1B3RNF19GSDMLFABP7Syncytin-1PLA2G4ACALBPLA2LPTNERRB4
Genes (9): FABP7, PLA2G4A, CALB1, GSDMB, CSF1R, IRF5, PTN, RNF19A, ALK
